Paper: PMC4112584
Gene lists read by software from the paper's tables and supplementary files (Rummagene). Names were converted to human gene symbols, whatever the organism studied; row order is not kept.

Column: v1.xml-Table_1-Gene_Common_Name
Genes (8): BDNF, GDNF, MBP, NCAM1, NEFL, NGF, PTN, VEGFA
